Paper: PMC12704289
Gene lists read by software from the paper's tables and supplementary files (Rummagene). Names were converted to human gene symbols, whatever the organism studied; row order is not kept.

Column: mmc1.docx-2-Name
Genes (6): TIMP1, EGF, IGFBP4, ANG, TNFRSF11B, CCL8
